Source: Rummagene, which extracts columns of genes from supplementary tables. Genes are given as human symbols even where the study used another organism, and not in the table's order.

Genes (22): COCH, KCNQ4, SOS1, SLC26A4, MAP2K1, HRAS, GJB2, PTEN, MYO6, MYH7, PAH, CDH1, BRAF, USH2A, MAP2K2, SHOC2, TECTA, MYO7A, CDH23, PTPN11, RAF1, KRAS
Column: v1.xml-Table_3-Gene

Paper: PMC6885382
